Paper: PMC2891638
Gene lists read by software from the paper's tables and supplementary files (Rummagene). Names were converted to human gene symbols, whatever the organism studied; row order is not kept.

Column: 1471-2407-10-253-S2.DOC-1-Gene_symbol
Caption: A total of 6**2**  Additional file 2Supplementary Tables. Table S1 - Top 50 significantly up- and down-regulated genes in DAB2 expressing C666-1 cells. Table S2 - Expression changes in C666-1 cells transfected with DAB2  Click here for file
Genes (13): AKT1 APC2 CSF3 CTRL FOS MAP4K5 MERTK MX2 PPP2R2C SUMO2 TFAM TGFB1 TRAF7
